Paper: PMC7010678
Source: Rummagene, which extracts columns of genes from supplementary tables. Genes are given as human symbols even where the study used another organism, and not in the table's order.

Column: 41598_2020_59163_MOESM3_ESM.xlsx-6mGyh_versus_0Gyh-EnsemblGeneID
Caption: RNA-seq differential gene expression
Genes (20): BTG2, CCN1, CCN2, CCNA2, CCNL1, CENPE, CENPU, DDB2, EGR1, FCGBP, HMOX1, IL6, KIF11, KIF20A, PAPPA, PPP1R3C, PSG2, PTGS2, SPATA18, TOP2A

Column: 41598_2020_59163_MOESM3_ESM.xlsx-6mGyh_versus_0Gyh-Gene_name
Caption: RNA-seq differential gene expression
Genes (21): BTG2, CCN1, CCN2, CCNA2, CCNL1, CENPE, CENPU, DDB2, DDIT4, EGR1, FCGBP, HMOX1, IL6, KIF11, KIF20A, PAPPA, PPP1R3C, PSG2, PTGS2, SPATA18, TOP2A

Column: 41598_2020_59163_MOESM3_ESM.xlsx-20mGyh_versus_0Gyh-EnsemblGeneID
Caption: RNA-seq differential gene expression
Genes (288): ABCA1, ABCA8, ABCC1, ABI3BP, ACAT2, ACBD7, ACTC1, ADAMTS7, ADH1B, AGRN, AHNAK2, AKR1C1, ANKRD1, ANKRD29, ANLN, ARHGAP11A, ARHGAP28, ARL6IP1, ARRDC4, ASF1B, ASPM, ATAD2, ATOH8, ATOSB, B4GALNT3, BASP1, BBLN, BLM, BTG2, BUB1B, CBX1, CCN1, CCN2, CCN3, CCN5, CCNA2, CCNB1, CCNB2, CCND1, CCND2, CCNE2, CCNF, CDC20, CDC6, CDCA2, CDCA3, CDCA5, CDH6, CENPE, CENPF, CENPI, CENPU, CIP2A, CITED2, CKAP2L, CKS2, CLCA2, CLDN11, COL14A1, COL21A1, COL4A4, COL6A2, CPD, CRLF1, CSRNP1, CTSD, CXXC5, CYBA, CYGB, CYP1B1, DBF4, DBN1, DDB2, DDIAS, DDIT4, DHCR24, DHFR, DIRAS2, DKK1, DLC1, DNAI3, DPT, DSE, DTL, DVL1, E2F2, EEA1, EGR1, ENPP1, EPS8L2, ERCC6L, ESCO2, ESPL1, EVA1B, EXPH5, F13A1, F2RL1, FABP3, FADS1, FAM43A, FBXW5, FCGBP, FEN1, FGF2, FGF9, FSD1, GABARAPL1, GALNT5, GAS2L3, GCLM, GDF15, GDF5, GGH, GINS1, GINS2, GINS4, GLIPR1, GPC1, GPSM2, GREM2, GTSE1, GUCY1B1, H1-1, H1-3, H1-4, H1-5, H2AC12, H2AC14, H2AC8, H2AZ1, H2BC10, H2BC11, H2BC13, H2BC14, H2BC17, H2BC3, H2BC6, H2BC7, H2BC8, H2BC9, H3C1, H3C10, H3C12, H3C6, H3C7, H3C8, H4C1, H4C13, H4C2, H4C3, H4C4, H4C5, H4C6, H4C8, H4C9, HAS2, HELLS, HJURP, HMOX1, HNRNPA3, HOXD4, HSPA4L, HSPB7, HSPG2, IL13RA2, IL17RD, IL6, INHBE, IQGAP3, ITGBL1, KCNJ2, KIF11, KIF14, KIF15, KIF18A, KIF20A, KIF20B, KIF2C, KIF4A, KNTC1, KPNA2, KRT7, LACC1, LMF2, LYVE1, LZTS2, MAD2L1, MAFK, MAMDC2, MAP3K7CL, MAZ, MCM5, MEDAG, MEGF6, MGARP, MKI67, MKNK2, MMP2, MMP3, MROH1, MT1E, MXD4, MZT2B, NCAPD2, NCAPD3, NDC80, NDUFAF3, NDUFS7, NEIL3, NEK2, NES, NEURL1B, NIPAL3, NOTCH3, OAS3, OLFM2, OLFML2B, OLFML3, PAPPA, PCSK9, PHF19, PIEZO1, PLEKHF1, PLK1, PLXNB2, POLQ, PPDPF, PPP1R3C, PRKRA, PRR11, PSG1, PSG2, PTCHD4, PTGER4, PTGS2, PTPRQ, QSOX1, RAB3B, RABAC1, RBM3, RNF144A, RPL22L1, RRM2B, SACK1D, SAMHD1, SAPCD2, SCD, SELENOM, SEMA3C, SHCBP1, SLC38A10, SLC7A11, SOCS3, SPAG5, SPATA18, SQSTM1, SRXN1, STARD4, STAT1, STC2, TACC3, TENM4, TIGAR, TK1, TM4SF20, TMEM80, TMPO, TNFRSF10C, TNFRSF10D, TOP2A, TPGS1, TPM4, TPX2, TRIP13, TROAP, TSPAN11, UBA1, UBA7, UBE2C, UBE2T, USP53, VASN, VAT1L, VRK1, VWCE, XKR5, ZNF367, ZNF93

Column: 41598_2020_59163_MOESM3_ESM.xlsx-20mGyh_versus_0Gyh-Gene_Name
Caption: RNA-seq differential gene expression
Genes (292): ABCA1, ABCA8, ABCC1, ABI3BP, ACAT2, ACBD7, ACTC1, ADAMTS7, ADH1B, AGRN, AHNAK2, AKR1C1, ANKRD1, ANKRD29, ANLN, ARHGAP11A, ARHGAP28, ARL6IP1, ARRDC4, ASF1B, ASPM, ATAD2, ATOH8, ATOSB, B4GALNT3, BASP1, BBLN, BLM, BTG2, BUB1B, CBX1, CCN1, CCN2, CCN5, CCNA2, CCNB1, CCNB2, CCND1, CCND2, CCNE2, CCNF, CDC20, CDC6, CDCA2, CDCA3, CDCA5, CDH6, CENPE, CENPF, CENPI, CENPU, CIP2A, CITED2, CKAP2L, CKS2, CLCA2, CLDN11, COL14A1, COL21A1, COL4A4, COL6A2, CPD, CRLF1, CSRNP1, CTSD, CXXC5, CYBA, CYGB, CYP1B1, DBF4, DBN1, DDB2, DDIAS, DDIT4, DHCR24, DHFR, DIRAS2, DKK1, DLC1, DNAI3, DPT, DSE, DTL, DVL1, E2F2, EEA1, EGR1, ENPP1, EPS8L2, ERCC6L, ESCO2, ESPL1, EVA1B, EXPH5, F13A1, F2RL1, FABP3, FADS1, FAM43A, FBXW5, FCGBP, FEN1, FGF2, FGF9, FSD1, GABARAPL1, GALNT5, GAS2L3, GCLM, GDF15, GDF5, GGH, GINS1, GINS2, GINS4, GLIPR1, GPC1, GPSM2, GREM2, GTSE1, GUCY1B1, H1-1, H1-3, H1-4, H1-5, H2AC12, H2AC14, H2AC8, H2AZ1, H2BC11, H2BC13, H2BC14, H2BC17, H2BC3, H2BC9, H3C1, H3C10, H3C12, H3C2, H3C3, H3C4, H3C6, H3C7, H3C8, H4C1, H4C13, H4C2, H4C3, H4C4, H4C5, H4C6, H4C8, H4C9, HAS2, HELLS, HJURP, HLA-DRA, HMOX1, HNRNPA3, HOXD4, HSPA4L, HSPB7, HSPG2, IER3, IL13RA2, IL17RD, IL6, INHBE, IQGAP3, ITGBL1, KCNJ2, KIF11, KIF14, KIF15, KIF18A, KIF20A, KIF20B, KIF2C, KIF4A, KIFC1, KNTC1, KPNA2, KRT7, KRTAP1-5, LACC1, LMF2, LYVE1, LZTS2, MAD2L1, MAFK, MAMDC2, MAP3K7CL, MAZ, MCM5, MEDAG, MEGF6, METRNL, MGARP, MKI67, MKNK2, MMP2, MMP3, MROH1, MT1E, MXD4, MZT2B, NCAPD2, NCAPD3, NDC80, NDUFAF3, NDUFS7, NEIL3, NEK2, NES, NEURL1B, NIPAL3, NOTCH3, OAS3, OLFM2, OLFML2B, OLFML3, PAPPA, PCSK9, PHF19, PIEZO1, PLEKHF1, PLK1, PLXNB2, POLQ, PPDPF, PPP1R3C, PRKRA, PRR11, PSG1, PSG2, PTCHD4, PTGER4, PTGS2, PTPRQ, QSOX1, RAB3B, RABAC1, RBM3, RNF144A, RPL22L1, RRM2B, SACK1D, SAMHD1, SAPCD2, SCD, SELENOM, SEMA3C, SHCBP1, SLC38A10, SLC7A11, SOCS3, SPAG5, SPATA18, SPC25, SQSTM1, SRXN1, STARD4, STAT1, STC2, TACC3, TENM4, TIGAR, TK1, TM4SF20, TMEM80, TMPO, TNFRSF10C, TNFRSF10D, TOP2A, TPGS1, TPM4, TPX2, TRIP13, TROAP, TSPAN11, UBA1, UBA7, UBE2C, UBE2T, USP53, VASN, VAT1L, VRK1, VWCE, XKR5, ZNF367, ZNF93

Column: 41598_2020_59163_MOESM3_ESM.xlsx--S_vs_NT-EnsemblGeneID
Caption: RNA-seq differential gene expression
Genes (1095): AARD, ABCA1, ABCA10, ABCA6, ABCA8, ABCA9, ABCC3, ABHD5, ABI3BP, ABRAXAS1, ACACB, ACAN, ACAP3, ACP3, ACP7, ACSF2, ACTA2, ACTB, ACTBL2, ACTN4, ADA, ADAM12, ADAM19, ADAMTS1, ADAMTS15, ADAMTS5, ADAMTS8, ADCY1, ADCY8, ADH1B, ADPRH, ADRA2A, AFP, AGPS, AGRN, AGT, AHDC1, AHNAK, AHNAK2, AIP, AK9, AKAP6, ALAD, ALDH1A1, ALDH1A3, ALDH1B1, ALPK2, ALPK3, ALX4, ALYREF, AMIGO1, AMIGO2, ANKFN1, ANKRD1, ANKRD10, ANKRD13B, ANKRD22, ANKRD33B, ANLN, ANTXR2, ANXA9, AOPEP, APCDD1, APOC1, APOD, APOE, APOL6, ARF4, ARFGEF3, ARHGAP11A, ARHGAP24, ARHGAP6, ARL6IP1, ARMCX1, ARNT2, ARRDC4, ARSI, ASB5, ASF1B, ASPM, ATAD2, ATAD5, ATG14, ATL3, ATOH8, ATP10A, ATP13A3, ATP1A2, ATP2A2, ATP6V1B2, ATP8B1, AVEN, AVL9, AVPI1, B4GALT1, B4GAT1, BATF3, BBLN, BCHE, BCL2, BDKRB2, BIRC3, BLM, BMP2, BMP2K, BOC, BORA, BPNT2, BRCA2, BRINP1, BRIP1, BRIX1, BTBD2, BUB1B, C11orf24, C11orf96, C12orf75, C14orf132, C1GALT1, C1QBP, C1QTNF2, C1RL, C1orf226, C3orf70, C5orf46, CA13, CA4, CACHD1, CALR, CAMLG, CAP2, CAPN5, CAPN6, CARNMT1, CBX7, CC2D2A, CCDC102A, CCDC14, CCDC71L, CCDC80, CCL2, CCL4, CCN1, CCN2, CCN3, CCN5, CCNA2, CCNB1, CCNB2, CCNE2, CCNF, CCNG2, CCNL1, CCT5, CD2, CD248, CD52, CD7, CD81, CD93, CDC20, CDC42EP3, CDC6, CDCA2, CDCA3, CDCA5, CDCP1, CDH2, CDH6, CDKL1, CDKL2, CDKN2A, CDO1, CDX1, CEBPA, CEBPD, CELF2, CEMIP, CENPE, CENPF, CENPI, CENPU, CENPW, CEP126, CEP20, CEP68, CERS1, CFL1, CHAC2, CHADL, CHML, CHMP4C, CHRD, CILP, CIMAP3, CIP2A, CKAP2L, CKAP4, CKB, CKS2, CLDN11, CLEC3B, CLIC2, CLN5, CMBL, CMYA5, CNN1, CNN3, CNST, CNTN3, CNTN6, COL14A1, COL21A1, COL22A1, COL6A2, COL6A6, COMP, COQ8A, COTL1, COXFA4, CPB1, CPE, CPSF1, CRACD, CREB3, CREBRF, CRIM1, CRISPLD2, CRY1, CRYAB, CRYBG3, CRYL1, CSF2, CSNK2A2, CSRP2, CTNNAL1, CTPS1, CTSD, CTSF, CTSK, CUBN, CXCL14, CXCL2, CXCL3, CXCL6, CXCL8, CYBB, CYCS, CYP2W1, CYP4V2, CYP7B1, DBF4, DBP, DCBLD1, DCLK3, DCN, DDAH1, DDB2, DDIAS, DDX20, DENND2A, DEPDC1, DEPP1, DES, DHFR, DHRS13, DHRS3, DIO3, DIRAS2, DKK2, DNAJB11, DNAJB4, DNAJC18, DNAJC9, DNALI1, DNER, DNMBP, DOCK10, DOCK4, DONSON, DPT, DPY19L4, DRAP1, DTL, DUSP1, DUSP14, DUSP2, DUSP5, DYNLT1, DYNLT3, E2F2, E2F7, EBF1, EFCAB7, EFNB3, EFR3B, EHD3, EIF2S1, EIF4A2, EIF4EBP1, ELFN2, ELL2, ELOVL2, EMG1, EMILIN3, ENO1, ENTPD7, EPG5, EPHA3, EPHB3, EPHB4, ERBB3, ERCC2, ERCC6L, ERRFI1, ESCO2, ESPL1, EVA1B, EVC, EXOSC8, F10, F13A1, F2R, F3, FABP3, FADS3, FAIM2, FAM110B, FAM117B, FAM171A2, FAM171B, FAM180A, FAM20C, FAM53B, FAM89A, FANCA, FANCD2, FARSB, FASN, FAXDC2, FBLN1, FBXL22, FBXO30, FCGBP, FEN1, FER1L6, FGD1, FGF10, FGF16, FGF2, FGL2, FLRT2, FLT1, FMN2, FOSL1, FOSL2, FOXF2, FRZB, FSTL3, FUBP1, G2E3, GABBR2, GADD45B, GAL3ST4, GALM, GALNT16, GALNT17, GALNT6, GAS1, GASK1A, GBE1, GBP1, GCH1, GCLM, GCNT4, GDF10, GGA2, GGH, GINS1, GINS2, GLDN, GLI3, GLIPR1, GLIS2, GLS, GMFB, GNB4, GOLT1B, GOT1, GPC4, GPCPD1, GPR153, GPR3, GPR68, GPRC5B, GPX3, GREM2, GRIP2, GRK5, GRN, GRPEL1, GSTM5, GTPBP4, GTSE1, GXYLT2, H1-0, H1-1, H1-5, H2AC11, H2AC12, H2AC13, H2AC14, H2AC16, H2AC17, H2AC21, H2AC4, H2AC8, H2AZ1, H2BC10, H2BC11, H2BC13, H2BC14, H2BC15, H2BC17, H2BC3, H2BC5, H2BC6, H2BC7, H2BC9, H3C1, H3C10, H3C12, H3C13, H3C6, H3C7, H3C8, H4C1, H4C13, H4C3, H4C4, H4C8, H4C9, HACD1, HACD2, HAPLN1, HAPLN3, HAS2, HBEGF, HEATR5A, HEBP2, HECW2, HEG1, HELLS, HEXIM2, HGSNAT, HIF1A, HJURP, HLF, HMGB3, HMGN2, HMOX1, HNRNPA3, HOXA11, HOXA13, HS1BP3, HSD11B2, HSD17B11, HSD17B14, HSP90B1, HSPA12A, HSPA2, HSPA5, HSPB1, HSPB2, HSPB3, HSPB7, HTRA3, HYCC1, ICAM1, ICOSLG, ID2, ID3, ID4, IDH2, IFI35, IFITM2, IGBP1, IGDCC4, IGFBPL1, IGSF10, IKBIP, IL13RA1, IL13RA2, IL17D, IL17RD, IL1R1, IL22RA1, IL2RA, IL6, IL7R, INHBA, INHBB, INHBE, IQGAP3, IRS1, IRX1, ITGA1, ITGA11, ITGA8, ITGA9, ITGB1BP2, ITGBL1, ITPKB, ITPR2, IVNS1ABP, JADE1, JAG1, JAK3, JCAD, JPH2, JPT2, JUNB, JUND, KANK4, KBTBD8, KCNA4, KCNE4, KCNJ5, KCNJ6, KCNK15, KCNK6, KCNMB1, KCTD10, KCTD12, KCTD16, KIAA1755, KIF11, KIF14, KIF15, KIF18A, KIF20A, KIF20B, KIF26A, KIF26B, KIF2C, KIF4A, KIF5B, KLF3, KLF4, KLF5, KLF9, KLHL30, KNTC1, KPNA2, KREMEN1, KRT19, KRT7, KY, LARP6, LARS1, LBH, LDAF1, LGI1, LHFPL2, LIN7C, LIPC, LIPG, LMCD1, LMNB2, LMOD1, LONRF1, LONRF2, LOXL1, LOXL2, LOXL3, LRIG1, LRP2, LRP3, LRP4, LRRC2, LRRC59, LRRK2, LRRN4CL, LUM, LVRN, LXN, LYPD6B, LYVE1, MACC1, MACIR, MAD2L1, MAF, MAGI2, MAGOHB, MALL, MANBA, MANF, MAP2, MAP2K6, MAP3K5, MAPK8IP1, MAPRE1, MARCHF4, MARS1, MATN3, MBP, MCAM, MCM5, MCM6, ME1, MEDAG, MFAP5, MGARP, MICAL3, MIMS2, MKI67, MMD, MMP10, MMP12, MMP27, MMP3, MMP9, MN1, MPV17L2, MRPL15, MRPS7, MRTFB, MRTO4, MSN, MT1E, MT2A, MXD3, MXD4, MYC, MYDGF, MYEF2, MYH9, MYL12A, MYL9, MYLIP, MYO1E, MYO7B, MZT1, NAA15, NAA50, NACC1, NALCN, NAMPT, NARS1, NAV3, NCAPD2, NCAPD3, NDC80, NDP, NEIL3, NEK2, NEK7, NEURL1B, NFATC4, NFIA, NFIL3, NFKBIA, NHSL2, NID2, NIPSNAP3A, NLN, NNMT, NOA1, NOCT, NOP53, NOP58, NPC1, NPC2, NR1D1, NRAS, NRIP3, NTN1, NTRK2, NUAK1, NUAK2, NUCB2, NUDT15, NUMA1, NUMBL, NUP88, NXPH3, NYNRIN, OAF, OAS1, OBSCN, ODC1, OGFR, OIP5, OLFM2, OLFML1, OLFML2A, OMD, OR1L8, ORAI3, ORMDL2, OSMR, OSR1, OSTM1, OTUD6B, OXA1L, OXSR1, OXTR, PADI3, PAFAH1B2, PANX1, PAQR3, PAWR, PBXIP1, PCNX2, PCOLCE2, PCSK7, PCSK9, PCYOX1, PDCD1LG2, PDCL3, PDGFRB, PDGFRL, PDIA4, PDLIM7, PDZRN3, PER3, PEX6, PFKFB2, PFN1, PGK1, PGM2, PGPEP1, PHC1, PHF19, PIGW, PIK3C2B, PIN4, PIPOX, PKD1L1, PLA2G5, PLA2R1, PLCD3, PLEKHH2, PLEKHO1, PLK1, PLN, PLPP3, PLXDC1, PLXNA2, PLXNA4, PLXNC1, PNLIPRP3, PNO1, PNP, PNPO, POLA2, POLQ, POLR1F, POMP, PPIB, PPIF, PPIL1, PPL, PPP1R14B, PPP1R37, PPP1R3C, PPP4R4, PRAC1, PRDX6, PREB, PRKCE, PRPS1, PRR11, PRXL2C, PSMC3, PSMD14, PSMD8, PSME2, PSPN, PTDSS1, PTGDR2, PTGDS, PTGES, PTGFRN, PTN, PTPRJ, PTS, PTX3, PUM3, PURG, PUS7, PXK, PYGB, QPCT, QPRT, RAB3B, RALGPS2, RAMP1, RAN, RASL11A, RASL12, RAVER2, RBM43, RDH10, REM1, RETREG1, RETREG2, RETSAT, RFC3, RFLNB, RFTN1, RFTN2, RFWD3, RGMB, RGS16, RGS2, RHBDF1, RHEB, RHOB, RHOJ, RNASEH2A, RNASET2, RNF125, RNF144A, RNF144B, RNF157, ROBO2, ROCK1, RPL26L1, RPL31, RPS20, RPS24, RPS29, RRAGD, RRM1, RRP9, RTKN2, RTL5, RUBCNL, RUNDC3A, RYR2, S100A10, S100A16, S100A9, S100P, SACK1D, SALL2, SAPCD2, SAT2, SBSN, SBSPON, SCARA5, SCD5, SCFD2, SCG2, SCRG1, SCUBE3, SEC14L5, SEC16B, SEC61B, SEL1L3, SELENOI, SEMA3D, SEMA3F, SEMA3G, SEMA6B, SERPINA5, SERPINB9, SERPINE1, SESTD1, SETBP1, SFPQ, SFRP1, SFRP2, SFXN1, SFXN3, SGIP1, SGK1, SGTB, SH3BP4, SH3RF1, SHC3, SHCBP1, SIX2, SIX5, SKOR1, SLC16A10, SLC17A7, SLC17A9, SLC1A1, SLC1A5, SLC25A15, SLC25A23, SLC2A3, SLC2A9, SLC30A1, SLC31A1, SLC35D1, SLC35E2B, SLC38A3, SLC40A1, SLC43A2, SLC44A1, SLC4A5, SLC51B, SLC5A3, SLC6A16, SLC6A4, SLC7A1, SLC7A11, SLC7A14, SLC7A5, SLC7A7, SLITRK6, SNAI1, SNRPD1, SNRPG, SNTB1, SNX29, SNX33, SOCS3, SOD3, SORBS3, SORL1, SOX15, SOX8, SP5, SPAG5, SPATA18, SPC24, SPCS3, SPDL1, SPON1, SPON2, SPPL3, SPTBN1, SPTLC3, SRF, SRPX2, SRXN1, SSH1, SSR3, ST8SIA1, STARD9, STAT1, STAT5A, STC1, STC2, STEAP1, STING1, STK17A, STK17B, STK38L, STRIP2, STUM, STYK1, SVIL, SWAP70, SYNE3, SYNGR1, SYNPO2, TACC2, TACC3, TAF13, TAGLN, TALDO1, TANGO6, TARDBP, TBX15, TCEAL7, TCP11L2, TDG, TENM4, TESK2, TFAP4, TFPI, TGFB3, TGFBI, TGM2, THBS1, TIGD2, TIMM17A, TIMP3, TK1, TLN1, TM4SF1, TM4SF20, TMEM100, TMEM208, TMEM26, TMEM35A, TMEM47, TMPO, TMT1A, TMT1B, TNC, TNFAIP2, TNFRSF11B, TNFRSF12A, TNFSF4, TOMM34, TOP2A, TOP3B, TPGS1, TPM1, TPM2, TPM4, TPMT, TPP1, TPX2, TRAM1, TRERF1, TRIL, TRIM14, TRIM59, TRIM9, TRIP13, TRNT1, TROAP, TRPM8, TSHZ3, TSLIG3A, TSPAN2, TSR1, TTF2, TUBA1B, TUBA1C, TUBB2A, TUBB4B, TUBB6, TUBG1, TWIST2, TXNDC17, TYRO3, UAP1, UBA7, UBASH3B, UBE2C, UBE2N, UBE2S, UBE2T, UBXN1, UCHL1, UGCG, UHRF1, ULBP2, UQCC2, URB2, USB1, USP32, USP53, UTP15, VASP, VAT1, VMP1, VPS26B, VPS37D, VSIR, VSTM4, VWCE, WDR1, WDR43, WDR77, WNT11, WWC2, WWC3, XRCC1, YPEL2, YPEL4, YRDC, YWHAG, YWHAH, ZBTB2, ZCCHC24, ZDHHC1, ZFP14, ZFTA, ZHX2, ZNF215, ZNF277, ZNF358, ZNF367, ZNF446, ZNF492, ZNF496, ZNF521, ZNF524, ZNF536, ZNF581, ZNF589, ZNF704, ZNF713, ZNF93, ZPR1, ZSWIM4

Column: 41598_2020_59163_MOESM3_ESM.xlsx--S_vs_NT-Gene_Name
Caption: RNA-seq differential gene expression
Genes (1115): AARD, ABCA1, ABCA10, ABCA6, ABCA8, ABCA9, ABCC3, ABHD5, ABI3BP, ABRAXAS1, ACACB, ACAN, ACAP3, ACP3, ACP7, ACSF2, ACTA2, ACTB, ACTBL2, ACTN4, ADA, ADAM12, ADAM19, ADAMTS1, ADAMTS15, ADAMTS5, ADAMTS8, ADCY1, ADCY8, ADH1B, ADPRH, ADRA2A, AFP, AGPS, AGRN, AGT, AHDC1, AHNAK, AHNAK2, AIP, AK9, AKAP6, ALAD, ALDH1A1, ALDH1A3, ALDH1B1, ALPK2, ALPK3, ALX4, ALYREF, AMIGO1, AMIGO2, ANKFN1, ANKRD1, ANKRD10, ANKRD13B, ANKRD22, ANKRD33B, ANLN, ANTXR2, ANXA9, AOPEP, APCDD1, APOC1, APOD, APOE, APOL6, ARF4, ARFGEF3, ARHGAP11A, ARHGAP24, ARHGAP6, ARL6IP1, ARMCX1, ARNT2, ARRDC4, ARSI, ASB5, ASF1B, ASPM, ATAD2, ATAD5, ATG14, ATL3, ATOH8, ATP10A, ATP13A3, ATP1A2, ATP2A2, ATP6V1B2, ATP8B1, AVEN, AVL9, AVPI1, B4GALT1, B4GAT1, BATF3, BBLN, BCHE, BCL2, BDKRB2, BIRC3, BLM, BMP2, BMP2K, BOC, BORA, BPNT2, BRCA2, BRINP1, BRIP1, BRIX1, BTBD2, BUB1B, C11orf24, C11orf96, C12orf75, C14orf132, C1GALT1, C1QBP, C1QTNF2, C1RL, C1orf226, C3orf70, C5orf46, CA13, CA4, CACHD1, CALR, CAMLG, CAP2, CAPN5, CAPN6, CARNMT1, CBX7, CC2D2A, CCDC102A, CCDC14, CCDC71L, CCDC80, CCL2, CCL4, CCN1, CCN2, CCN5, CCNA2, CCNB1, CCNB2, CCNE2, CCNF, CCNG2, CCNL1, CCT5, CD2, CD248, CD52, CD7, CD81, CD93, CDC20, CDC42EP3, CDC42EP5, CDC6, CDCA2, CDCA3, CDCA5, CDCP1, CDH2, CDH6, CDK7, CDKL1, CDKL2, CDKN2A, CDO1, CDX1, CEBPA, CEBPD, CELF2, CEMIP, CENPE, CENPF, CENPI, CENPU, CENPW, CEP126, CEP20, CEP68, CERS1, CFL1, CHAC2, CHADL, CHML, CHMP4C, CHRD, CILP, CIMAP3, CIP2A, CKAP2L, CKAP4, CKB, CKS2, CLDN11, CLEC3B, CLIC2, CLN5, CMBL, CMYA5, CNN1, CNN3, CNST, CNTN3, CNTN6, COL14A1, COL21A1, COL22A1, COL6A2, COL6A6, COMP, COQ8A, COTL1, COXFA4, CPB1, CPE, CPSF1, CRACD, CREB3, CREBRF, CRIM1, CRISPLD2, CRY1, CRYAB, CRYBG3, CRYL1, CSF2, CSNK2A2, CSRP2, CTNNAL1, CTPS1, CTSD, CTSF, CTSK, CUBN, CXCL14, CXCL2, CXCL3, CXCL6, CXCL8, CYBB, CYCS, CYP2W1, CYP4V2, CYP7B1, DBF4, DBP, DCBLD1, DCLK3, DCN, DDAH1, DDAH2, DDB2, DDIAS, DDX20, DENND2A, DEPDC1, DEPP1, DES, DHFR, DHRS13, DHRS3, DIO3, DIRAS2, DKK2, DNAJB11, DNAJB4, DNAJC18, DNAJC9, DNALI1, DNER, DNMBP, DOCK10, DOCK4, DONSON, DPT, DPY19L4, DRAP1, DTL, DUSP1, DUSP14, DUSP2, DUSP5, DYNLT1, DYNLT3, E2F2, E2F7, EBF1, EFCAB7, EFNB3, EFR3B, EHD3, EIF2S1, EIF4A2, EIF4EBP1, ELFN2, ELL2, ELOVL2, EMG1, EMILIN3, ENO1, ENTPD7, EPCIP, EPG5, EPHA3, EPHB3, EPHB4, ERBB3, ERCC2, ERCC6L, ERRFI1, ESCO2, ESPL1, EVA1B, EVC, EXOSC8, F10, F13A1, F2R, F3, FABP3, FADS3, FAIM2, FAM110B, FAM117B, FAM171A2, FAM171B, FAM180A, FAM20C, FAM53B, FAM89A, FANCA, FANCD2, FARSB, FASN, FAXDC2, FBLN1, FBXL22, FBXO30, FCGBP, FEN1, FER1L6, FGD1, FGF10, FGF16, FGF2, FGL2, FLOT1, FLRT2, FLT1, FMN2, FOSL1, FOSL2, FOXF2, FRZB, FSTL3, FUBP1, G2E3, GABBR2, GADD45B, GAL3ST4, GALM, GALNT16, GALNT17, GALNT6, GARRE1, GAS1, GASK1A, GBE1, GBP1, GCH1, GCLM, GCNT4, GDF10, GGA2, GGH, GINS1, GINS2, GLDN, GLI3, GLIPR1, GLIS2, GLS, GMFB, GNB4, GOLT1B, GOT1, GPC4, GPCPD1, GPR153, GPR3, GPR68, GPRC5B, GPX3, GREM2, GRIP2, GRK5, GRN, GRPEL1, GSTM5, GTPBP4, GTSE1, GXYLT2, H1-0, H1-1, H1-5, H2AC11, H2AC12, H2AC13, H2AC14, H2AC16, H2AC17, H2AC21, H2AC4, H2AC8, H2AZ1, H2BC11, H2BC13, H2BC14, H2BC15, H2BC17, H2BC3, H2BC5, H2BC9, H3C1, H3C10, H3C12, H3C13, H3C2, H3C3, H3C4, H3C6, H3C7, H3C8, H4C1, H4C13, H4C3, H4C4, H4C8, H4C9, HACD1, HACD2, HAPLN1, HAPLN3, HAS2, HBEGF, HEATR5A, HEBP2, HECW2, HEG1, HELLS, HEXIM2, HGSNAT, HIF1A, HJURP, HLA-DMB, HLF, HMGB3, HMGN2, HMOX1, HNRNPA3, HOXA11, HOXA13, HS1BP3, HSD11B2, HSD17B11, HSD17B14, HSP90B1, HSPA12A, HSPA2, HSPA5, HSPB1, HSPB2, HSPB3, HSPB7, HTRA3, HYCC1, ICAM1, ICOSLG, ID2, ID3, ID4, IDH2, IFI35, IFITM2, IGBP1, IGDCC4, IGFBPL1, IGSF10, IKBIP, IL13RA1, IL13RA2, IL17D, IL17RD, IL1R1, IL22RA1, IL2RA, IL6, IL7R, INHBA, INHBB, INHBE, IQGAP3, IRS1, IRX1, ITGA1, ITGA11, ITGA8, ITGA9, ITGB1BP2, ITGBL1, ITPKB, ITPR2, IVNS1ABP, JADE1, JAG1, JAK3, JCAD, JPH2, JPT2, JUNB, JUND, KANK4, KBTBD8, KCNA4, KCNE4, KCNJ5, KCNJ6, KCNK15, KCNK6, KCNMB1, KCTD10, KCTD12, KCTD16, KIAA1755, KIF11, KIF14, KIF15, KIF18A, KIF20A, KIF20B, KIF26A, KIF26B, KIF2C, KIF4A, KIF5B, KIFC1, KLF3, KLF4, KLF5, KLF9, KLHL30, KNTC1, KPNA2, KREMEN1, KRT19, KRT34, KRT7, KRTAP1-1, KRTAP1-5, KY, LARP6, LARS1, LBH, LDAF1, LGI1, LHFPL2, LIN7C, LIPC, LIPG, LMCD1, LMNB2, LMOD1, LONRF1, LONRF2, LOXL1, LOXL2, LOXL3, LRIG1, LRP2, LRP3, LRP4, LRRC2, LRRC59, LRRK2, LRRN4CL, LUM, LVRN, LXN, LYPD6B, LYVE1, MACC1, MACIR, MAD2L1, MAF, MAGI2, MAGOHB, MALL, MANBA, MANF, MAP2, MAP2K6, MAP3K5, MAPK8IP1, MAPRE1, MARCHF4, MATN3, MBP, MCAM, MCM5, MCM6, ME1, MEDAG, METRNL, MFAP5, MGARP, MICAL3, MICB, MIMS2, MKI67, MMD, MMP10, MMP12, MMP27, MMP3, MMP9, MN1, MPV17L2, MRPL15, MRPS7, MRTFB, MRTO4, MSN, MT1E, MT2A, MXD3, MXD4, MYC, MYDGF, MYEF2, MYH9, MYL12A, MYL9, MYLIP, MYO1E, MYO7B, MZT1, NAA15, NAA50, NACC1, NALCN, NAMPT, NARS1, NAV3, NCAPD2, NCAPD3, NDC80, NDP, NEIL3, NEK2, NEK7, NEURL1B, NFATC4, NFIA, NFIL3, NFKBIA, NHSL2, NID2, NIPSNAP3A, NLN, NLRP10, NNMT, NOA1, NOCT, NOP53, NOP58, NPC1, NPC2, NR1D1, NRAS, NRIP3, NTN1, NTRK2, NUAK1, NUAK2, NUCB2, NUDT15, NUMA1, NUMBL, NUP88, NXPH3, NYNRIN, OAF, OAS1, OBSCN, ODC1, OGFR, OIP5, OLFM2, OLFML1, OLFML2A, OMD, OR1L8, ORAI3, ORMDL2, OSMR, OSR1, OSTM1, OTUD6B, OXA1L, OXSR1, OXTR, PADI3, PAFAH1B2, PANX1, PAQR3, PAWR, PBXIP1, PCNX2, PCOLCE2, PCSK7, PCSK9, PCYOX1, PDCD1LG2, PDCL3, PDGFRB, PDGFRL, PDIA4, PDLIM7, PDZRN3, PER3, PEX6, PFKFB2, PFN1, PGK1, PGM2, PGPEP1, PHC1, PHF19, PIGW, PIK3C2B, PIN4, PIPOX, PKD1L1, PLA2G10, PLA2G5, PLA2R1, PLCD3, PLEKHH2, PLEKHO1, PLK1, PLN, PLPP3, PLXDC1, PLXNA2, PLXNA4, PLXNC1, PNLIPRP3, PNO1, PNP, PNPO, POLA2, POLQ, POLR1F, POMP, PPIB, PPIF, PPIL1, PPL, PPP1R14B, PPP1R37, PPP1R3C, PPP4R4, PRAC1, PRDX6, PREB, PRIMA1, PRKCE, PRPS1, PRR11, PRXL2C, PSMC3, PSMD14, PSMD8, PSME2, PSPN, PTDSS1, PTGDR2, PTGDS, PTGES, PTGFRN, PTN, PTPRJ, PTS, PTX3, PUM3, PURG, PUS7, PXK, PYCR3, PYGB, QPCT, QPRT, RAB3B, RALGPS2, RAMP1, RAN, RASL11A, RASL12, RAVER2, RBM43, RDH10, REM1, RETREG1, RETREG2, RETSAT, RFC3, RFLNB, RFTN1, RFTN2, RFWD3, RGMB, RGS16, RGS2, RHBDF1, RHEB, RHOB, RHOJ, RNASEH2A, RNASET2, RNF125, RNF144A, RNF144B, RNF157, ROBO2, ROCK1, RPL26L1, RPL31, RPS20, RPS24, RPS29, RRAGD, RRM1, RRP9, RTKN2, RTL5, RUBCNL, RUNDC3A, RYR2, S100A10, S100A16, S100A9, S100P, SACK1D, SALL2, SAPCD2, SAT2, SBSN, SBSPON, SCARA5, SCD5, SCFD2, SCG2, SCRG1, SCUBE3, SEC14L5, SEC16B, SEC61B, SEL1L3, SELENOI, SEMA3D, SEMA3F, SEMA3G, SEMA6B, SERPINA5, SERPINB9, SERPINE1, SESTD1, SETBP1, SFPQ, SFRP1, SFRP2, SFXN1, SFXN3, SGIP1, SGK1, SGTB, SH3BP4, SH3RF1, SHC3, SHCBP1, SIX2, SIX5, SKOR1, SLC16A10, SLC17A7, SLC17A9, SLC1A1, SLC1A5, SLC25A15, SLC25A23, SLC27A3, SLC2A3, SLC2A9, SLC30A1, SLC31A1, SLC35D1, SLC35E2B, SLC38A3, SLC40A1, SLC43A2, SLC44A1, SLC4A5, SLC51B, SLC5A3, SLC6A16, SLC6A4, SLC7A1, SLC7A11, SLC7A14, SLC7A5, SLC7A7, SLITRK6, SNAI1, SNRPD1, SNRPG, SNTB1, SNX29, SNX33, SOCS3, SOD2, SOD3, SORBS3, SORL1, SOX15, SOX8, SP5, SPAG5, SPATA18, SPC24, SPC25, SPCS3, SPDL1, SPON1, SPON2, SPPL3, SPTBN1, SPTLC3, SRF, SRPX2, SRXN1, SSH1, SSR3, ST8SIA1, STARD9, STAT1, STAT5A, STC1, STC2, STEAP1, STING1, STK17A, STK17B, STK38L, STRIP2, STUM, STYK1, SVIL, SWAP70, SYNE3, SYNGAP1, SYNGR1, SYNPO2, TACC2, TACC3, TAF13, TAGLN, TALDO1, TANGO6, TARDBP, TBX15, TCEAL7, TCP11L2, TDG, TENM4, TESK2, TFAP4, TFPI, TGFB3, TGFBI, TGM2, THBS1, TIGD2, TIMM17A, TIMP3, TK1, TLN1, TM4SF1, TM4SF20, TMEM100, TMEM208, TMEM26, TMEM35A, TMEM47, TMPO, TMT1A, TMT1B, TNC, TNFAIP2, TNFRSF11B, TNFRSF12A, TNFSF4, TNXB, TOMM34, TOP2A, TOP3B, TPGS1, TPM1, TPM2, TPM4, TPMT, TPP1, TPX2, TRAM1, TRERF1, TRIL, TRIM14, TRIM59, TRIM9, TRIP13, TRNT1, TROAP, TRPM8, TSHZ3, TSLIG3A, TSPAN2, TSR1, TTF2, TUBA1B, TUBA1C, TUBB2A, TUBB4B, TUBB6, TUBG1, TWIST2, TXNDC17, TYRO3, UAP1, UBA7, UBASH3B, UBE2C, UBE2N, UBE2S, UBE2T, UBXN1, UCHL1, UGCG, UHRF1, ULBP2, UQCC2, URB2, USB1, USP32, USP53, UTP15, VASP, VAT1, VMP1, VPS26B, VPS37D, VSIR, VSTM4, VWCE, WDR1, WDR43, WDR77, WNT11, WWC2, WWC3, XRCC1, YPEL2, YPEL4, YRDC, YWHAG, YWHAH, ZBTB2, ZCCHC24, ZDHHC1, ZFP14, ZFTA, ZHX2, ZNF215, ZNF277, ZNF358, ZNF367, ZNF446, ZNF492, ZNF496, ZNF521, ZNF524, ZNF536, ZNF581, ZNF589, ZNF704, ZNF713, ZNF93, ZPR1, ZSWIM4

Column: 41598_2020_Article_59163.nxml--Down-regulated_by_6_mGy_h_and_20_mGy_h
Caption: growth factors FGF2/9, matrix metallopeptidases (MMPs) and collagens) were augmented in chronically-irradiated cells (Table **4**)  SASP transcript changes with chronic radiationIL-6FGF2FGF9IGFBP5MMP1MMP2MMP3MMP11MMP14TIMP1TIMP2TIMP3SERPINE1CTSBCTSDFN1COL2A1COL13A1COL4A2COL11A1COL8A1COL4A3BPCOL6A2COL6A3COL3A1COL1A2COL21A1COL14A1COL4A4LBRTMPOLMNB1LAMB1LMNB2LAMA2LMNALAMA5LAMB2LAMA4LAMA1LAMC1
Genes (20): BTG2, CCN1, CCN2, CCNA2, CENPE, CENPU, DDB2, DDIT4, EGR1, FCGBP, HMOX1, IL6, KIF11, KIF20A, PAPPA, PPP1R3C, PSG2, PTGS2, SPATA18, TOP2A

Column: 41598_2020_Article_59163.nxml--Unnamed_0
Genes (41): CERT1, COL11A1, COL13A1, COL14A1, COL1A2, COL21A1, COL2A1, COL3A1, COL4A2, COL4A4, COL6A2, COL6A3, COL8A1, CTSB, CTSD, FGF2, FGF9, FN1, IGFBP5, IL6, LAMA1, LAMA2, LAMA4, LAMA5, LAMB1, LAMB2, LAMC1, LBR, LMNA, LMNB1, LMNB2, MMP1, MMP11, MMP14, MMP2, MMP3, SERPINE1, TIMP1, TIMP2, TIMP3, TMPO
